Paper: PMC5496230
Gene lists read by software from the paper's tables and supplementary files (Rummagene). Names were converted to human gene symbols, whatever the organism studied; row order is not kept.

Column: 12863_2017_529_MOESM2_ESM.xlsx-DEGs-heart-Unnamed_1
Caption: A total of 193 fixed DEGs and 844 plastic DEGs were detected (Fig. **2**)  List of differentially expressed genes (DEGs) between toads from high- and low-altitude sites in three tissues (brain, heart, and liver) and the Gene Ontology (GO) categories over-represented by these genes. DEGs include both fixed and plastic, which were determined by a reciprocal transplant experiment. (XLSX 152 kb)
Genes (574): ABAT, ABCB10, ABCC5, ABCD1, ABHD10, ABHD14A, ABI2, ACAD8, ACAD9, ACADL, ACAT1, ACBD7, ACE, ACER2, ACO2, ACOT9, ACP7, ACTA2, ACTC1, ADA, ADARB1, ADHFE1, ADPRM, AEBP2, AGL, AGMO, AGPAT3, AHSA1, AIFM1, AIFM2, AK2, ALAD, ALCAM, ALDH1A1, ALDH7A1, ALDOC, ALOX5AP, AMD1, AMPD3, ANAPC2, ANKRD49, ANO6, ANTXR2, ANXA1, ANXA2, ANXA6, AOX1, APIP, ARG2, ARHGAP17, ARHGEF5, ARID1A, ARL6, ASAP1, ASB18, ASH1L, ATAD1, ATF5, ATF6, ATOSA, ATP2A1, ATP5F1B, ATP5F1C, ATP5MF, ATP6V1A, ATP6V1F, ATXN2L, AZIN1, B3GALT2, B3GNT8, B4GALT1, BCOR, BDH1, BHLHE40, BMP7, BOK, BOLA3, BTG1, BZW2, CA14, CA2, CACNB2, CALD1, CAMTA1, CAP2, CARS1, CASQ1, CBFA2T2, CBL, CBLL2, CCDC134, CCDC90B, CCN1, CCNB1, CCNB3, CCNG1, CCNL2, CDH13, CDK14, CDK5RAP1, CDK9, CDKN1C, CDS1, CEP162, CERS2, CFD, CHCHD4, CHMP6, CIRSR, CISH, CKAP2, CKB, CKMT1B, CLMN, CMBL, CMPK1, CNN3, CNNM3, COA7, COG1, COL3A1, COL6A1, COL6A2, COMT, COQ4, CPA1, CPS1, CPT2, CPZ, CRIP3, CSRP2, CSRP3, CTSF, CTSH, CWC25, CXXC1, CYBA, CYC1, CYGB, CYP1A2, CYP26B1, CYP8B1, CYTH1, D2HGDH, DAO, DAZAP1, DCN, DCTPP1, DDX18, DDX24, DDX41, DDX46, DDX5, DDX6, DECR1, DFFB, DHCR24, DHPS, DHRS3, DHRS4L2, DHRS7B, DNAAF10, DNAJB11, DNAJC19, DNAJC8, DNAJC9, DPP10, DRAP1, DUSP1, ECH1, ECI1, ECI2, EDEM1, EEF1A2, EEF1AKMT2, EFEMP1, EFNA1, EGR1, EIF1B, EIF2D, EIF4EBP2, EIF4G3, ELF2, EMC2, ENTPD2, EP400, EPG5, ERCC3, ERN1, ETFA, ETFDH, F10, FADS1, FADS2, FAF1, FBXO31, FBXW9, FCN2, FH, FHL1, FHL2, FKBP11, FLCN, FNTA, FRZB, FTL, FUCA1, FUNDC1, GABARAPL1, GABPA, GADD45A, GATA2, GATA4, GATA5, GATB, GCSH, GDAP1, GET4, GGCX, GID8, GLCCI1, GM2A, GNAO1, GNB1, GNE, GNPAT, GNS, GPR84, GPT, GPX6, GSK3A, GSTK1, GSTM5, GTF2B, H2AZ1, HADHA, HADHB, HDAC2, HERPUD1, HGFAC, HIBADH, HIBCH, HID1, HIPK3, HMGB3, HNRNPA2B1, HNRNPDL, HOMER2, HPGDS, HSD17B10, HSD3B2, HSDL2, HSPA14, HSPD1, IBA57, IDH1, IDH3A, IFT22, IFT43, IGF2BP3, IGFALS, IP6K1, ITGBL1, ITM2A, JARID2, JOSD2, JUNB, JUND, KCNAB2, KCNJ11, KDM6B, KEAP1, KIF11, KLF10, KLF15, KLF2, KLF4, KLF9, KLHL13, KLHL24, KYAT3, LAMA4, LAMB1, LCMT1, LDHB, LGALS3, LGMN, LHPP, LMNB1, LONRF1, LPCAT1, LRRC40, LUM, LUZP1, M6PR, MAN2A2, MAP1A, MAP3K1, MBD2, MBLAC2, MCCC1, MCUR1, MDH1, ME3, MEAF6, MED24, METTL17, METTL21C, MGAT4B, MGST3, MICA, MIEN1, MIPEP, MMP19, MMP2, MOCS2, MOGAT1, MPST, MRC1, MRPL3, MRPL39, MRPL48, MRPS15, MRPS16, MRPS5, MRRF, MSRA, MT-CO1, MTCH2, MTHFR, MTX2, MYBPC2, MYL11, MYLIP, NARS2, NDE1, NDEL1, NDUFA10, NDUFA5, NDUFA8, NDUFB3, NDUFB7, NDUFB9, NDUFS3, NDUFV1, NDUFV2, NEDD4L, NET1, NEU1, NFIX, NGEF, NIFK, NIPSNAP3B, NMT1, NOB1, NOP56, NQO1, NR4A1, NRSN1, NSG1, NSUN5, NT5E, NUDT7, NUTF2, OAT, ODC1, OGN, OLFM1, ORC5, OS9, OSBPL2, OTUD6A, P3H4, PABPC4, PAK1IP1, PARK7, PAXBP1, PCCA, PCCB, PCSK5, PDE4D, PDGFRL, PDHA2, PDIA4, PDLIM3, PDLIM7, PDPK1, PDSS1, PDZD11, PEBP1, PELI2, PFKFB4, PFKM, PHF20, PHOSPHO2, PHYHD1, PIK3IP1, PIM1, PIR, PKLR, PLBD2, PLEKHA3, PLGRKT, PLOD3, PLPP3, PNKD, PNRC2, POLDIP3, POLM, PPA1, PPCDC, PPDPF, PPM1D, PPM1K, PPP1R10, PRC1, PRDX3, PRELID3A, PRKAA1, PRPF40B, PSAPL1, PSMB8, PTBP1, PTDSS2, PTGDS, PTGR1, PTN, PTP4A1, PTTG1IP, PYCR2, PYROXD1, QKI, RACGAP1, RANBP9, RAP1GDS1, RASGEF1B, RASSF8, RBP4, RBPMS, RCL1, RCN1, RCN3, RETREG2, RETSAT, REV3L, RFC5, RGS5, RGS6, RHOB, RHOU, RIMKLB, RMDN1, RNASEK, RNASET2, RNLS, ROGDI, RRBP1, RRM1, RSBN1, RSPRY1, RTF2, SAE1, SAMM50, SARAF, SAT1, SCD, SCRN3, SDHC, SDR9C7, SERF1B, SERPINE2, SERPINH1, SESN1, SESN3, SF1, SFPQ, SH3GL2, SHBG, SLC25A2, SLC25A29, SLC25A38, SLC2A6, SLC38A7, SLC45A4, SLC4A1, SLC7A8, SMS, SOCS2, SOCS3, SOD2, SORD, SOS2, SPARC, SPC25, SPINT3, SPRY2, SPSB3, SQOR, SQSTM1, ST3GAL3, STARD10, SYAP1, SYNGR2, SYPL2, TAGLN, TBC1D10B, TBCB, TBK1, TEF, TENT5C, TES, TESK2, TGM1, THYN1, TLK2, TMED8, TMEM115, TMEM177, TMEM38A, TMF1, TMOD4, TMPO, TNNC1, TOP2A, TOR2A, TPI1, TPRG1, TRAK1, TRIM63, TSPAN17, TSPAN3, TTC19, TUBB8, TUT4, UBE2C, UBE2Q2, UBL5, UBXN7, UCP2, UQCC1, UQCRC1, UQCRC2, USP19, VCL, VEZF1, VLDLR, VNN1, VPS28, WASHC3, WBP2, WDR26, WDR43, WDR45, WDR59, WIPI1, WNT5B, XRCC4, XRN2, YDJC, YME1L1, YTHDF2, YWHAH, ZBTB3, ZBTB44, ZFR, ZFYVE1, ZHX2, ZMYM5, ZNF207, ZNF395, ZNF592, ZNF618, ZNF638, ZRANB1

Column: 12863_2017_529_MOESM2_ESM.xlsx-DEGs-liver-Unnamed_1
Genes (224): ABAT, ABCD1, ACOX3, ACSL4, ACSM3, ACTA1, ACY1, ADSL, AGA, AGMAT, AGT, AGXT2, AHSG, AIFM2, AKR1A1, ALAD, ALDH16A1, AMD1, AMN1, ANKRD49, ANTXR2, ANXA13, ANXA2, AOX1, APOE, ARG2, ATP1B4, AZIN1, B3GNT7, B4GALT2, B4GALT4, BLMH, BMPR1B, BTBD6, BTG1, C6, CA2, CCN1, CCNB3, CCNG1, CDCA8, CDH3, CDKN2AIP, CDO1, CERS2, CHCHD10, CHID1, CLEC4F, CLYBL, CMBL, CNTN6, COL3A1, COL6A2, CPE, CRELD2, CTH, CTSH, CYP27A1, CYP51A1, DAO, DCXR, DHCR24, DHCR7, DHRS7, DMBT1, DNAJB8, DNAJC12, DPYSL3, ECH1, EHD1, EIF1B, ENTPD2, ERI1, ESRRA, ETNPPL, FADS1, FADS2, FAM162A, FETUB, FHL1, FKBP11, FLVCR2, FTL, FXYD1, GABARAPL1, GADD45A, GATM, GBE1, GHITM, GKAP1, GLTPD2, GPAT4, GSTP1, GYS1, H1-0, H1-10, H2AZ1, HAAO, HAPLN3, HERPUD1, HINT1, HMGCS1, HNRNPH2, HSP90B1, HSPH1, HYI, HYOU1, IDI2, IGFALS, IGFBP1, ITLN2, KBTBD2, KCNJ11, KIF2C, KIFC3, KPNA2, LAMA4, LARS1, LCMT1, LDHB, LGALS7B, LMF1, LPIN2, LRRC47, MANF, MED24, MEST, MGST3, MIOX, MLEC, MMP2, MMP7, MRC1, MSMO1, NBN, NFIX, NFU1, NIPSNAP3B, NR4A1, NTM, ODC1, OTOP2, PARVB, PDGFC, PDZK1, PGM5, PHKG1, PHYHIPL, PIGC, PIK3R1, PIM1, PNKD, PNP, PPM1J, PPM1K, PPM1L, PPP1R3C, PRELID3A, PSMB5, PTBP1, PYCR2, PYROXD1, QPRT, RALA, RBM38, RDH13, RGN, SARAF, SBDS, SDF2L1, SESN1, SF3B5, SH3BGR, SHPK, SLC16A6, SLC1A5, SLC27A4, SLC2A6, SLC40A1, SLC4A1, SLC7A5, SMOX, SMPDL3A, SND1, SOCS3, SPARC, SPR, SPTLC1, SREBF1, SRSF4, SSC5D, STAU2, SUGP2, SUPT16H, SYBU, TARDBP, TBCEL, TCN2, TFG, THUMPD3, TLK2, TM7SF2, TMEM129, TMEM177, TMEM82, TMOD4, TOMM40, TPI1, TRIM69, TSKU, TXNRD3, UBE2C, UBLCP1, UBTD2, UCP2, ULK3, UPB1, USP39, XPC, YDJC, ZFP36L2, ZFYVE1, ZMYM5, ZNF385B

Column: 12863_2017_529_MOESM2_ESM.xlsx-DEGs-brain-Unnamed_1
Genes (283): AAR2, ABCB8, ABHD10, ABHD5, ACBD7, ACE, ACOX3, ACP7, ACTA1, ACTC1, ADPRM, AGA, AGL, AGMAT, AGPAT5, AGT, AGXT, AHSA1, AKR1A1, AKR7A3, AKT1S1, ALAD, ANAPC5, ANGPTL7, ARFIP1, ARHGDIG, ARID4A, ARL2BP, ARL6, ARRDC3, ASAP1, ASPA, ATG3, ATP2A1, ATXN3L, AURKB, B3GALNT2, BCL2L11, BET1, BLVRA, C1QTNF3, CA2, CABP1, CASP3, CBLL2, CCDC77, CCNL2, CDK1, CDK12, CDO1, CFAP210, CFD, CFHR4, CHAC1, CHURC1, CIRSR, CNEP1R1, CNMD, COA7, COG1, COL3A1, COQ10A, COQ8A, CRYAB, CTSF, CYP26B1, DAZAP1, DCTPP1, DDIT4, DDRGK1, DDX46, DECR1, DHRS4L2, DMBT1, DNAL1, DRC1, ECI2, EGR1, EIF1B, EIF3CL, EMX1, EPDR1, ERI1, ETNPPL, FADS2, FARSA, FBXW9, FHL2, FKBP3, FRMD4A, FRS2, FUNDC1, FUS, FXR1, GATA2, GKAP1, GLUD2, GNG13, GNPAT, GOLGA7, GRWD1, GTPBP4, GUF1, HAPLN3, HAUS1, HBP1, HECTD3, HERPUD1, HHATL, HIBCH, HINT1, HIVEP1, HLCS, HMGCS1, HNMT, HNRNPA2B1, HOMER2, HPGDS, HS3ST3A1, HSPA13, HTATIP2, IFT43, IGF2BP3, IGFBP2, ING2, IQGAP2, ISCU, JARID2, JUN, JUNB, JUND, KCNAB2, KDM3A, KIAA1191, KIF4B, KPNA2, KRAS, KXD1, LAMTOR2, LCMT1, LDHD, LGALS3, LIMD2, LPGAT1, LPIN2, LRRC47, LSM14A, LSM2, M6PR, MAN1A1, MAOA, MAP1LC3A, MAPK12, MBOAT7, MCCC1, MCM4, MCM7, MEAF6, MED21, MED24, METAP1D, MFAP4, MGST1, MGST3, MSMO1, MST1, MTHFD2, MYBPC3, MYL3, NAA25, NARF, NDRG1, NDUFA6, NICN1, NKIRAS2, NKRF, NMRAL1, NOB1, NR4A1, NSUN6, NUCB1, NUP58, OTUD6A, PAAF1, PARN, PARVB, PCK2, PDIA4, PELI2, PELO, PEX3, PHF12, PHF20, PHKG1, PHOSPHO2, PHYHIPL, PIK3C2A, PIK3IP1, PKLR, PLK1, PLXDC2, PLXNB2, PNKD, PNO1, PNRC2, POLA1, POLDIP3, PPID, PPIG, PPM1G, PPP1R10, PRELID3A, PSME1, PTGDS, PTGR1, PYROXD1, RAB23, RAP2B, RBKS, RBP4, RENBP, RHOJ, RIOK3, RMDN1, RND3, RNF146, RNF31, RNLS, RPA4, RRAD, RRM2, RTF1, SAMHD1, SARAF, SAT1, SBDS, SCD, SESN1, SF3B5, SH3BGR, SIRT5, SLC14A2, SLC30A1, SMAD1, SORD, SPINT3, SPR, SPTLC2, SSH3, STK40, STMN4, TADA2A, TADA2B, TAT, TCF7L2, TINAGL1, TK2, TLK2, TNNT3, TOP2A, TP53INP1, TRAIP, TRIM36, TUBB8, TXNDC9, TYMS, UAP1, UGDH, UPF3B, USP1, USP24, USP37, VEZF1, VMP1, VWA5A, WBP1L, XRCC4, ZBTB18, ZBTB3, ZBTB48, ZFY, ZHX1, ZNF423
